Paper: PMC4019502
Gene lists read by software from the paper's tables and supplementary files (Rummagene). Names were converted to human gene symbols, whatever the organism studied; row order is not kept.

Column: pone.0091958.s001.docx-0-Name
Caption: on the method of Hur et al. [34]. PCR was performed using specific primers (**Table S1**)  List of primer sequences used for RT-PCR.(DOCX)  Click here for additional data file
Genes (6): CD81, EGFR, FBF1, KRT19, KRT7, LDLR
